Paper: PMC13619378
Gene lists read by software from the paper's tables and supplementary files (Rummagene). Names were converted to human gene symbols, whatever the organism studied; row order is not kept.

Column: v1.xml-Table_2-Oligo_name
Genes (21): GLS, GLUL, GLS2, USP3, NOX3, USP21, USP9X, USP44, USP17L2, NOX5, NOX1, CYBB, NOS3, USP10, USP11, USP19, USP33, NOS2, NOX4, FOXP3, USP7
